Source: Rummagene, which extracts columns of genes from supplementary tables. Genes are given as human symbols even where the study used another organism, and not in the table's order.

Genes (6): CDH23 CIB2 MYO7A PCDH15 USH1C USH1G
Column: genes-16-00332.nxml-Table_1-Locus; genes-16-00332.nxml-Table_1-Gene

Paper: PMC11942519
